Paper: PMC7007407
Gene lists read by software from the paper's tables and supplementary files (Rummagene). Names were converted to human gene symbols, whatever the organism studied; row order is not kept.

Column: bsr-40-bsr20191434.nxml--Gene_symbol
Caption: AR, VEGF, VKOR and SAA genes. PCR was performed using the primers shown in **Table 1**  Sequences of target primers and associated genes in womenβ-ActinSRD5A1SRD5A2ARVEGFVKORSAA
Genes (5): AR, VEGFA, SRD5A2, SRD5A1, VKORC1
